Gene lists read by software from the paper's tables and supplementary files (Rummagene). Names were converted to human gene symbols, whatever the organism studied; row order is not kept.

Genes (73): CCDC171, KAT8, RABEP1, MTIF3, ILRUN, PTBP2, NEGR1, FPGT-TNNI3K, NT5C2, AGBL4, SEC16B, ELAVL4, MAP2K5, PRKD1, HIF1AN, ATP2A1, CLIP1, QPCTL, DMXL2, SLC39A8, GRID1, OLFM4, GNPDA2, ETV5, NRXN3, NAV1, HNF4G, EHBP1, TOMM40, MC4R, PGPEP1, CADM2, HIP1, RASA2, POC5, EPB41L4B, ADCY3, RARB, KCTD15, FHIT, LRP1B, TLR4, ZC3H4, MTCH2, GNAT2, NLRC3, LMX1B, SCARB2, FUBP1, BDNF, STXBP6, TMEM18, FTO, KCNK3, LINGO2, GBE1, HHIP, SBK1, TFAP2B, RALYL, UBE2E3, GRP, TCF7L2, RMC1, CADM1, GPRC5B, HSD17B12, FOXO3, TRIM66, BCDIN3D, RPTOR, PRKN, ERBB4
Column: OBY-26-1796-s001.docx-2-Gene
Caption: exclusions based on quality control parameters for phenotypic and genetic data (Supporting Information Figure **S1**)  Click here for additional data file

Genes (21): HIP1, TAL1, ZBTB10, IFNGR1, SMG6, SCARB2, ATP2A1, BDNF, ASB4, USP37, FIGN, ETS2, CBLN1, SLC39A8, CALCR, GALNT10, ZFP64, CREB1, TCF7L2, INO80E, TOMM40
Column: OBY-26-1796-s001.docx-3-Gene
Caption: exclusions based on quality control parameters for phenotypic and genetic data (Supporting Information Figure **S1**)  Click here for additional data file

Paper: PMC6334168
